Gene lists read by software from the paper's tables and supplementary files (Rummagene). Names were converted to human gene symbols, whatever the organism studied; row order is not kept.

Genes (11): FGF7, GDF15, GDNF, HGF, IGFBP3, IGFBP4, IGFBP6, NTF3, PIGF, TNFRSF11B, VEGFA
Column: v2.xml-Table_1-Growth_factor

Paper: PMC3659666
